Paper: PMC6584803
Gene lists read by software from the paper's tables and supplementary files (Rummagene). Names were converted to human gene symbols, whatever the organism studied; row order is not kept.

Column: fphys-10-00392.nxml--Gene_Name
Caption: that only hCx26, hCx30 and hCx32 display identical sub-sequences in the predicted binding region (**Table 1**)  Sequence alignment of human connexin proteins in the regions where hCx26 is presumed to bind abEC1.1GJB2GJB6GJB1GJB4GJD3GJA8GJA3GJA10GJB5GJB3GJA9GJC2GJA1GJA5GJD4GJC1GJD2GJG3CJB7GJA4
Genes (18): GJA9 GJB6 GJA10 GJC2 GJA5 GJB1 GJB4 GJA4 GJA1 GJB3 GJA3 GJC1 GJD3 GJD4 GJD2 GJB5 GJA8 GJB2
